Paper: PMC9968762
Source: Rummagene, which extracts columns of genes from supplementary tables. Genes are given as human symbols even where the study used another organism, and not in the table's order.

Column: DataSheet_1.csv--Gene
Caption: Click here for additional data file
Genes (470): PGS1 NPC1 PIK3CA ADCY5 HSD17B8 PLD1 ADCY1 SMPD1 CYP1A1 DGKZ PIK3R1 NPY1R MBOAT2 FASN APOA2 ELOVL7 GPX1 FABP7 THEM4 NR1H3 CBR3 TNFRSF1B LCLAT1 CHKA CPT1A CHAT MMP1 DGKA STAT3 PLIN4 SGMS2 CDS2 AGPAT2 TM7SF2 CERS5 NFKBIA PCK2 ACOX1 MECR CERK ADH5 SCD5 LTA4H HSD17B4 CERS3 HSD3B7 AKR1B10 INS CEL PTGER3 ELOVL4 GCDH FABP4 DGKI VDAC3 ACAA2 PTDSS2 CYP4F2 PNPLA7 UGT2B17 AGPAT5 GPX8 APOH CYP7B1 AKR1C3 HSD17B3 ABCA1 HSD17B12 ADCY3 MAPK10 HSD11B2 PLPP2 ADCY8 ACOX2 SQLE SLC2A4 ETNK2 HSD17B1 ETNPPL CYP2C8 LPCAT4 LIPE CYP2R1 SGPP2 SPHK1 GPD1L CYP2U1 RELA CPT1C PDPK1 LRP1 OXSM HSD11B1 VDAC1 PISD TRAF2 AGPAT4 PLA2G4C UGT2B7 SPTLC3 ALOX15 APOA4 PRKCQ LIPC GK GLB1 DHCR24 AGPAT3 OLAH CHUK PRKACA PPARA SGMS1 ANGPTL4 FABP1 LDLRAP1 PTGS2 PLD3 CHPT1 DGKQ SPTLC1 ADCY6 TECR LPGAT1 SPTLC2 NEU3 MBOAT7 ACSBG1 GPAT3 CETP PAFAH1B1 TNFRSF1A MSMO1 SGPP1 HSD17B6 PLA2G12A IKBKB SLC27A5 ALDH1B1 HADHA VAPB PLIN2 CYP46A1 LSS GBA1 AKT3 HADHB PDE3B PPT2 NPR1 UGCG GLYCTK PRKG2 RXRG GAL3ST1 FABP5 CYP3A5 CYP2J2 PLTP SOAT1 ECI1 THEM5 CYP17A1 ENPP6 LIPG NFKB1 PLIN5 ACER2 NPC2 ARSA NEU1 PTPN11 CPT1B ALOX15B STK11 MYLIP SORBS1 FABP6 IRS4 ACER3 SCARB1 HMGCLL1 GPD2 PTGDS KDSR TRADD GDPD3 CYP11A1 CYP27B1 STS AKR1B1 NSDHL CYP3A4 ACOT2 HMGCS1 CYP24A1 CDS1 GGT1 GOT2 CGA DGKD OSBPL5 RXRA ACAT1 AKR1C2 GBA2 ACADL NCEH1 SOCS3 PCYT2 TBXAS1 PTGES2 HACD3 GNAI2 ELOVL2 CERS4 GGT5 PIK3CB GPD1 TSHR PRKAG2 ALOX12B IRS1 ACADM FDFT1 PLA2G1B SLC27A2 ECI2 LPIN2 ADRB1 GDPD1 CYP27A1 PLA2G5 ILK EHHADH PLA2G4A CRLS1 SRD5A1 MGLL PLB1 SLC27A1 APOC3 IKBKG LPCAT2 ACOT1 APOC1 ADCY7 CERS6 PRKAB2 VDAC2 ADH1B DGKH ACSL5 PLPP5 HACD4 PPARG PTDSS1 TMEM86B NFKBIE BDH1 ACSL4 HSD17B7 CBR1 JMJD7-PLA2G4B ACSL1 CEPT1 ALOX5 SLC27A4 PTGIS ACADVL NFKBIB ACOX3 HADH ACACA PRKG1 SORT1 GPAM PNPLA3 IRS2 PRKACB ALDH9A1 ADPRM SLC2A1 ACOT8 FABP3 PLD4 PCK1 MCAT SMPD2 SULT2B1 PRKAB1 INSR EBP LYPLA1 LRTOMT DEGS1 PRKAA1 PTGES3 PLA2G2A ACSL6 GPAT2 AKT1 ACAA1 LRPAP1 PCYT1A NPY PPT1 LEPR DGKK NEU4 PLPP3 CPT2 PAFAH1B2 LRP2 AKR1C1 TNF VAPA SPHK2 LIPF GPX3 ABHD5 ACSL3 PNPLA2 CYP19A1 APOA1 ADCY4 HMGCL PNPLA6 SLC27A6 ECHS1 AGRP AKR1A1 CYP39A1 LPCAT3 ADRB2 PRKAA2 GNAS GPX7 POMC CHKB ELOVL5 ASAH1 CYP21A2 SMPD3 PAFAH2 PHOSPHO1 PAFAH1B3 ACSBG2 LDLR FADS1 PECR LYPLA2 MAPK8 HACD2 CDIPT LPIN1 ACOT7 B4GALT6 PLIN1 RXRB ELOVL6 DBI GALC CH25H HMGCS2 PPARD LIPA PCYT1B PLA2G7 CYP4F3 HACD1 SRD5A3 ALOX12 PTGES DEGS2 PLA2G2D HPGDS AKT2 OXCT1 SGPL1 DGAT1 AGK MBOAT1 PLA2G4B CYP2E1 ADIPOR1 GPX2 PIK3CD G6PC3 MAPK9 ADIPOR2 PIK3R2 EPHX2 ENPP2 UGT8 ELOVL3 PIK3R3 AMACR DGAT2 PRKAG1 PLPP1 DGKE BDH2 ADCY9 DGKB OLR1 DHCR7 ACAT2 PLA2G6 ADCY2 ELOVL1 APOE ACOT4 LPL JAK2 LPIN3 ADH1C STAR GPCPD1 SRD5A2 ALDH7A1 PEMT FADS2 CD36 MTOR SC5D CAMKK2 TSPO CYP51A1 GPAT4 PTGS1 AGPS SMPD4 SCP2 ACADS GNAI3 ACHE STARD3 ETNK1 SCD PLD2 AGPAT1 TKFC GNPAT ME1 SELENOI COMT APOC2 ADORA1 ALDH2 CERS2 CERS1 SULT1E1 AKR1D1 ALDH3A2 PPARGC1A LPCAT1 DGKG PLPP4 LCAT ACACB GNAI1 PLA2G15 GLA G6PC2 UBC CYP1B1 MTTP BAAT ACADSB
